Paper: PMC5312458
Gene lists read by software from the paper's tables and supplementary files (Rummagene). Names were converted to human gene symbols, whatever the organism studied; row order is not kept.

Column: ten.teb.2016.0181.nxml-Table-Gene_symbol
Caption: on establishing gene delivery systems for the healing and regeneration of tendon tissue (see **Table 3**)  Genes Related to Tendon Regeneration and Their Function4,107–109COL1A1COL3A1COL5A1TNCACANMMPTGFB1IGF-1/IGF-2PDGFA/PDGFBELNFBN2LAMA4ScxTnmdFmod
Genes (9): FBN2, ELN, TGFB1, ACAN, COL1A1, LAMA4, COL3A1, COL5A1, TNC
